Paper: PMC9972037
Gene lists read by software from the paper's tables and supplementary files (Rummagene). Names were converted to human gene symbols, whatever the organism studied; row order is not kept.

Column: CAM4-12-3972-s001.docx-2-Abbreviated_protein_names; CAM4-12-3972-s001.docx-4-Unnamed_0
Caption: serum samples were analyzed for 92 proteins (for full list of proteins, see Table **S1**)  Appendix S1  Click here for additional data file
Genes (78): ADA, ADGRG1, ANGPT1, ANGPT2, ARG1, CA9, CCL13, CCL17, CCL19, CCL2, CCL20, CCL23, CCL3, CCL4, CCL7, CCL8, CD244, CD27, CD274, CD28, CD4, CD40, CD40LG, CD5, CD70, CD83, CD8A, CRTAM, CSF1, CX3CL1, CXCL1, CXCL10, CXCL11, CXCL12, CXCL13, CXCL5, CXCL9, DCN, EGF, FASLG, FGF2, GZMA, GZMB, GZMH, HGF, HMOX1, ICOSLG, IFNB1, IFNG, IL10, IL13, IL18, IL2, IL4, IL5, IL6, IL7, KLRD1, LAMP3, MMP12, MMP7, NCR1, NOS3, PDCD1, PDCD1LG2, PGF, PTN, TEK, TNF, TNFRSF12A, TNFRSF21, TNFRSF4, TNFRSF9, TNFSF10, TNFSF12, TNFSF14, VEGFA, VEGFC

Column: CAM4-12-3972-s001.docx-3-Protein
Caption: serum samples were analyzed for 92 proteins (for full list of proteins, see Table **S1**)  Appendix S1  Click here for additional data file
Genes (29): ADA, ARG1, CA9, CCL17, CCL2, CCL20, CCL4, CCL8, CD244, CD27, CD40, CD40LG, CD5, CSF1, FGF2, GZMB, HGF, ICOSLG, IFNG, IL13, IL18, IL5, IL6, MMP12, PDCD1, PTN, TNFRSF12A, TNFSF14, VEGFC

Column: CAM4-12-3972-s001.docx-7-Protein
Caption: serum samples were analyzed for 92 proteins (for full list of proteins, see Table **S1**)  Appendix S1  Click here for additional data file
Genes (16): ADA, ADGRG1, CA9, CCL20, CD244, CD27, CD40, CD40LG, CD5, CD8A, CXCL1, CXCL9, FGF2, GZMB, GZMH, PTN

Column: CAM4-12-3972.nxml--Unnamed_0
Genes (20): ADGRG1, ARG1, CA9, CCL17, CD27, CD40, CD5, CXCL11, CXCL12, CXCL13, CXCL9, FASLG, FGF2, GZMB, GZMH, PTN, TNFSF10, TNFSF12, TNFSF14, TNFSF9
